Gene lists read by software from the paper's tables and supplementary files (Rummagene). Names were converted to human gene symbols, whatever the organism studied; row order is not kept.

Genes (198): AASS ACOT7 ADCY2 ADD2 AK4 AKAP1 ALDOC ANKRD9 AP1M2 ATP1A3 B3GNT7 C13orf42 C1orf210 CAMKV CBLC CBR1 CBR3 CD9 CDA CDCA7L CDH1 CDH3 CERS4 CFAP95 CGN CHST4 CHST8 CHST9 CNMD COMTD1 CORO2A CR1L CRIP3 CRIPTO CRIPTO3 CRLF1 CRMP1 CYP2S1 DBNDD1 DNMT3B DPEP3 DPPA2 DPPA3 DPPA4 DPPA5 DPYSL3 ECEL1 ECHDC3 ENO2 EPHX3 ESRP1 ESRP2 ETV4 FAM124A FBXO2 FEZF1 FGF19 FGFR4 FOXH1 FRAT2 FZD5 GAL GALNT17 GCHFR GDF3 GFPT2 GGT1 GLB1L3 GLDC GPR160 GPR176 GRB7 GRTP1 GSTO2 HAGHL HES3 HES6 HHLA1 HPDL HPN HTATIP2 IDO1 IFI30 IFITM1 IGSF21 ITGB5 JARID2 KCNS3 KDF1 KDR KIF1A KRTCAP3 L1TD1 LAMC3 LARGE2 LARP7 LCK LDHD LEFTY1 LPAR3 LRAT LRP8 MAL2 MARVELD3 MATK MMP24 MRS2 MT1F MT1G MT1X NANOG NFE2L3 NMRK2 NODAL NPM3 NRN1L NTS OC90 OTX2 OVOL1 PCDH1 PCSK9 PDLIM1 PHC1 PIM2 PIPOX PIWIL2 PLAAT3 PLAAT5 PLPP2 PMAIP1 PODXL POLR3G POU5F1B PPP1R14A PPP1R1B PRDM14 PROCR RAB17 RARRES2 RBPMS2 RGS14 RPP25 SACK1F SAMHD1 SAPCD2 SCG3 SCGB3A2 SCNN1A SEMA4A SEMA6A SEPHS1 SERPINB9 SFRP2 SLC16A10 SMPDL3B SOCS1 STOM SYT6 TBC1D8 TDRP TENT5B TERF1 TFAP2C THY1 TIMP4 TJP3 TMEM125 TMEM38A TMEM52 TMEM59L TNFRSF8 TNNI3 TRIM24 TRIML2 TUBB2A TUBB3 UGP2 USP44 UTF1 VASH2 VENTX VRTN VSIG10 VSNL1 ZBTB3 ZDHHC22 ZFP42 ZNF121 ZNF296 ZNF398 ZNF560 ZNF613 ZNF649 ZNF770 ZNF878 ZNF90 ZSCAN10
Column: mmc2.xlsx-Cluster_1-Unnamed_0
Caption: Multimedia component 2

Genes (187): AASS ACAP1 ACOT7 ADCY2 ADD2 AK4 AKAP1 ALDOC ANKRD9 AP1M2 ATP1A3 B3GNT7 C1orf210 CAMKV CBLC CBR1 CBR3 CD9 CDA CDCA7L CDH1 CDH3 CERS4 CFAP95 CGN CHST4 CHST8 CHST9 CLDN7 COMTD1 CORO2A CR1L CRIP3 CRIPTO CRIPTO3 CRLF1 CRMP1 CRYGD CYP2S1 DBNDD1 DNMT3B DPEP3 DPPA2 DPPA3 DPPA4 DPPA5 DPYSL3 ECEL1 ECHDC3 ENO2 EPHA1 EPHX3 ESRP1 ETV4 FAM124A FBXO2 FEZF1 FGF19 FGFR4 FOXH1 FRAT2 FZD5 GAL GCHFR GDF3 GFPT2 GGT1 GLB1L3 GLDC GPR160 GPR176 GRB7 GRTP1 GSTO2 HAGHL HES3 HES6 HHLA1 HPDL HPN HTATIP2 IDO1 IFITM1 IGSF21 ITGB5 JARID2 KCNS3 KDR KIF1A KRTCAP3 L1TD1 LAMC3 LARP7 LCK LDHD LEFTY1 LRAT LRP8 MAL2 MARVELD3 MATK MMP24 MRS2 MT1F MT1G MT1X NANOG NFE2L3 NMRK2 NODAL NPM3 NRN1L NTS OC90 OTX2 OVOL1 PCDH1 PCSK9 PDLIM1 PHC1 PIPOX PIWIL2 PODXL POLR3G POU5F1 POU5F1B PPP1R14A PPP1R1B PRDM14 PROCR RAB17 RARRES2 RBPMS2 RGS14 RPP25 SACK1F SAMHD1 SAPCD2 SCG3 SCGB3A2 SCNN1A SEMA4A SEMA6A SEPHS1 SERPINB9 SFRP2 SLC16A10 SMPDL3B SOCS1 STOM SYT6 TBC1D8 TERF1 TFAP2C THY1 TIMP4 TMEM125 TMEM38A TMEM52 TMEM59L TNFRSF8 TNNI3 TRIM24 TRIML2 TUBB2A TUBB3 UGP2 USP44 UTF1 VASH2 VENTX VRTN VSIG10 VSNL1 ZBTB3 ZDHHC22 ZFP42 ZNF121 ZNF296 ZNF398 ZNF560 ZNF613 ZNF649 ZNF770 ZNF878 ZNF90 ZSCAN10
Column: mmc2.xlsx-Cluster_1-Unnamed_1
Caption: Multimedia component 2

Genes (261): ABHD12 ACAT2 ACTA1 ACTN3 AKAP12 ALDH2 ANXA3 APOC1 APOE ARID3B ASB13 ASNS ASRGL1 ATAD5 AURKA AURKB BEX1 BEX2 BIRC5 BST2 BUB1 C8orf33 CA14 CAP2 CBX2 CCNA2 CCNB1 CCNB1IP1 CCNB2 CCNF CDC20 CDC25C CDC6 CDC7 CDCA2 CDCA3 CDCA8 CENPA CENPH CENPM CENPV CHAF1A CKAP2 CLDN3 CLDN4 CLDN6 CMSS1 CNTFR COL18A1 COL23A1 COL4A1 COL4A2 COQ8A CPVL CRABP1 CTH CTSV CXADR DCAF16 DDB2 DDIAS DDIT4L DEPDC1B DHCR7 DHX32 DLGAP5 DSC2 DSG2 DSP DTD1 DTL ECE1 ECI1 ECT2 ENO3 EPCAM EXO1 F11R F2RL1 FADS2 FAHD2B FAM216A FANCG FANCI FDFT1 FGFBP3 FOXM1 FSD1 FST GCSH GINS1 GINS2 GMNN H1-10 HAUS4 HDHD5 HEPH HJURP HMGA1 HMGA2 HMGB2 IGDCC3 IGF2BP1 IGF2BP3 IGFBP2 IMPA2 IQCB1 ISG15 ITGA6 JPT1 KIF18A KIF20A KIF22 KIF23 KIF2C KLHDC9 KPNA2 KRT18 KRT19 KRT8 LAMA1 LAMA5 LARGE1 LIN28A LIN28B LMNB1 LPAR2 LRATD2 LRIG1 LRRN1 LSR MAD2L1 MCM2 MCM5 MCM6 MCM7 MDK MEIS3 MGME1 MGST1 MIS18A MND1 MORN4 MRPS17 MSH6 MSMO1 MTHFD1L MYCN NDC80 NECTIN2 NEFL NEFM NEK2 NES NIPSNAP1 NMU NQO1 NRTN NUF2 NUP107 NUP210 OCIAD2 OIP5 ORC1 ORC6 PAFAH1B3 PARP1 PAWR PBK PFKP PGD PIMREG PKIB PKP2 PLAU PLIN2 PLK1 PMEL POC1A PRSS8 PSAT1 PSPH PSRC1 PTTG1 PUDP QPRT RAB25 RAB38 RAD51AP1 RBM38 RMI2 RPL39L RPUSD2 SALL2 SALL4 SCD SCRN2 SDHAF4 SINHCAF SLC1A5 SLC25A29 SLC2A3 SLC7A3 SLC7A5 SMS SOX2 SPAG5 SPINT1 SPINT2 SPSB4 SREBF2 ST6GAL1 STAP2 STARD4 STK32C SULF2 SYNGR3 TACC3 TCF15 TCOF1 TES TIMELESS TKT TM7SF2 TMEM132A TMEM184C TMEM54 TMEM97 TNFRSF10B TNFRSF21 TNNC1 TNNT1 TOP2A TPD52L1 TPX2 TRAPPC6A TRIB3 TRIM71 TROAP TSPAN15 TSTD1 TTK TUBB2B UBE2C UBE2L6 UCK2 UHRF1 UNG VAMP8 VAT1L VMA21 WASF1 WDR54 WDR86 WEE1 WFDC2 WIPF3 YBX3 YEATS4 ZIC3 ZNF730
Column: mmc2.xlsx-Cluster_2-Unnamed_0
Caption: Multimedia component 2

Genes (249): ABHD12 ACAT2 ACTA1 ACTN3 AKAP12 ALDH2 ANXA3 APOC1 APOE ARID3B ASB13 ASF1B ASNS ASRGL1 ATAD5 AURKA AURKB BEX1 BEX2 BIRC5 BST2 BUB1 C8orf33 CA14 CAP2 CBX2 CCNA2 CCNB1 CCNB1IP1 CCNB2 CCNF CDC25C CDC6 CDC7 CDCA2 CDCA3 CDCA8 CENPA CENPH CENPM CENPV CHAF1A CKAP2 CLDN3 CLDN4 CLDN6 CMSS1 CNTFR COL18A1 COL23A1 COL4A1 COL4A2 CPVL CRABP1 CTH CTSV CXADR DCAF16 DDB2 DDIAS DDIT4L DEPDC1B DHCR7 DHX32 DLGAP5 DSC2 DSG2 DSP DTD1 DTL ECE1 ECI1 ECT2 ENO3 EPCAM EXO1 F2RL1 FADS2 FAHD2B FAM216A FANCI FDFT1 FGFBP3 FOXM1 FSD1 FST GCSH GINS1 GINS2 GMNN HAUS4 HEPH HJURP HMGA1 HMGA2 HMGB2 IGDCC3 IGF2BP1 IGF2BP3 IGFBP2 IMPA2 IQCB1 ISG15 ITGA6 KIF18A KIF20A KIF22 KIF23 KIF2C KLHDC9 KPNA2 KRT18 KRT19 KRT8 LAMA1 LAMA5 LIN28A LIN28B LMNB1 LPAR2 LRIG1 LSR MAD2L1 MCM2 MCM5 MCM6 MCM7 MDK MEIS3 MGME1 MGST1 MIS18A MND1 MORN4 MRPS17 MSH6 MSMO1 MTHFD1L MYCN NDC80 NEFL NEFM NEK2 NES NIPSNAP1 NMU NQO1 NRTN NUF2 NUP107 NUP210 OCIAD2 OIP5 ORC1 ORC6 PAFAH1B3 PARP1 PAWR PBK PCK2 PFKP PGD PKIB PKP2 PLAU PLIN2 PLK1 PMEL POC1A PRSS8 PSAT1 PSPH PSRC1 QPRT RAB25 RAB38 RAD51AP1 RBM38 REC8 RPL39L RPUSD2 SALL2 SALL4 SCD SCG5 SCRN2 SDHAF4 SHMT1 SLC1A5 SLC25A29 SLC2A3 SLC7A3 SLC7A5 SMS SOX2 SPAG5 SPINT1 SPINT2 SPSB4 SREBF2 ST6GAL1 STAP2 STARD4 STK32C STRA6 SYNGR3 TACC3 TCF15 TCOF1 TES TIMELESS TKT TM7SF2 TMEM132A TMEM184C TMEM97 TNFRSF10B TNFRSF21 TNNC1 TNNT1 TOP2A TPD52L1 TPX2 TRAPPC6A TRIB3 TRIM71 TROAP TSPAN15 TSTD1 TTK TUBB2B UBE2C UBE2L6 UCK2 UHRF1 UNG VAMP8 VAT1L VMA21 WASF1 WDR54 WDR86 WEE1 WFDC2 WIPF3 YBX3 YEATS4 ZIC3 ZNF730
Column: mmc2.xlsx-Cluster_2-Unnamed_1
Caption: Multimedia component 2

Genes (315): AAAS AARS1 ACOT8 ACP6 ADA2 ADISSP AEN ALDH3A2 ALDH4A1 AMT AMZ2 APEX2 AQR ARG2 ARRDC1 ASMTL ATG4D ATP13A2 BAIAP2L1 BAX BLM BMPR1A C17orf58 C1QBP C1orf174 C22orf39 C5orf22 CAD CAPN1 CARHSP1 CASC3 CBS CCDC137 CCDC85B CCNE1 CD74 CDC25A CDCA5 CDK1 CDK5RAP1 CDKAL1 CDT1 CEBPZ CEBPZOS CENPQ CEP55 CGNL1 CHEK2 CHTF18 CIBAR1 CKS1B CLDN10 CMTM7 CMTM8 CNN1 COA7 COQ5 CPT1C CRYZ CTSC CYP26A1 DDX39A DHTKD1 DMAP1 DMKN DNA2 DNPEP DPP3 DRAXIN DSCC1 EBPL ECSIT EFNA4 ELAC2 EMB ENTPD6 ERBB2 EXOSC2 EXOSC5 EXTL3 FABP5 FAM169A FANCL FAR2 FASTKD5 FKBP8 FXYD5 GDF15 GEMIN6 GGCT GNPDA1 GPC2 GPR19 GPRC5B GPX1 GRAMD1A GRB10 GSKIP GSTZ1 GYS1 H1-1 HAGH HCFC1R1 HK1 HMGCR HSD17B7 IGSF8 IQGAP2 ITGA5 ITGB3BP KIT KNOP1 LAPTM4B LARS2 LDHB LIG1 LLGL2 LMNB2 LRRC47 LSM4 MAD2L2 MCM10 MCRIP2 MCUB MIPEP MPHOSPH6 MRPL2 MRPL28 MRPL4 MRPL42 MRPS26 MRPS28 MSH2 MTA3 MTERF3 MTFP1 MYBL2 NASP NCAPH NDUFA2 NDUFA7 NELFA NELL2 NFIL3 NHERF1 NIF3L1 NOC2L NR2F6 NSUN7 NT5DC1 NTAQ1 NTHL1 NTPCR NUDCD2 NUDT10 NUDT15 NUP155 NUP188 NUP62 OGFR OXLD1 PAAF1 PACSIN3 PAICS PCDHB5 PDCD2L PDHA1 PDHX PEPD PFAS PGAM5 PGAP6 PHGDH PIF1 PIK3R4 PIM1 PKMYT1 PLA2G3 PLBD1 PLEKHB2 PLEKHJ1 PLSCR1 PLTP PNKP PNP PNPLA3 POLR3K POP5 POP7 POR PPAT PPM1J PPOX PPP1R35 PPP6R1 PRKCSH PRMT3 PROM1 PROSER1 PRR11 PRR13 PSMG4 PUS7 PXN PYGL QTRT2 RAB3B RACGAP1 RAD51 RALB RANGAP1 RASL11B RASSF4 RBM46 RBM47 RECQL4 RFC2 RFC4 RFC5 RHOT2 RIPK4 RNF126 RTN4R RUMY1 SCO1 SCRN1 SEZ6L2 SHPK SLC25A23 SLC25A39 SLC26A6 SLC35F2 SLC38A1 SLC39A1 SLC3A2 SLC5A6 SMARCC1 SMIM19 SMPD4 SNAPC5 SNN SNRPA SNRPF SORD SOX13 SQLE ST14 STARD7 STXBP2 SUGP2 SYT1 TARS2 TCF3 TCN2 TDP1 TDRKH TEAD4 TGIF1 TGIF2 TIMM44 TMC6 TMEM123 TMEM128 TMEM161A TMEM177 TNIP2 TOM1L1 TOP1MT TP53 TPD52 TRAF2 TRIM28 TRIP10 TRMT1 TRPT1 TSPAN13 TTC19 TTF2 TTLL12 TUNAR TUT1 UBAC1 UBE2D1 UBE2S UBE2T UCHL1 UPP1 USP10 USP28 VAT1 VPS33A WBP11 WDHD1 WDR6 WDR74 XPC XPO5 ZIC5 ZIK1 ZNF134 ZNF256 ZNF426 ZNF444 ZNF496 ZNF57 ZNF581 ZNF589 ZNF675 ZNF721 ZNF775 ZNF875 ZNF880 ZNF92 ZNF93 ZSCAN2
Column: mmc2.xlsx-Cluster_3-Unnamed_0
Caption: Multimedia component 2

Genes (305): AAAS ACOT8 ACP6 ADISSP AEN ALDH4A1 AMT AMZ2 APEX2 AQR ARG2 ARRDC1 ASMTL ATG4D ATP13A2 BAIAP2L1 BAX BLM BMPR1A C17orf58 C1QBP C1orf174 C22orf39 C5orf22 CAD CAPN1 CARHSP1 CASC3 CCDC137 CCDC85B CCNE1 CD74 CDC25A CDCA5 CDK1 CDK5RAP1 CDKAL1 CDT1 CEBPZ CEBPZOS CENPQ CEP55 CGNL1 CHEK2 CHTF18 CKS1B CLDN10 CMTM7 CMTM8 CNN1 CNTNAP2 COA7 COQ5 CPT1C CRYZ CTSC CYP26A1 DDX39A DHTKD1 DMAP1 DMKN DNA2 DNPEP DPP3 DRAXIN DSCC1 EBPL ECSIT EFNA4 ELAC2 EMB EMC9 ENTPD6 ERBB2 EXOSC2 EXOSC5 EXTL3 FABP5 FAM169A FAR2 FASTKD5 FXYD5 GART GCNT2 GDF15 GEMIN6 GGCT GNPDA1 GPC2 GPR19 GPRC5B GPX1 GRAMD1A GRB10 GSKIP GSTZ1 GYS1 HAGH HCFC1R1 HK1 HMGCR IGSF8 IQGAP2 ITGA5 ITGB3BP KCNQ2 KIT KNOP1 LARS2 LDHB LIG1 LLGL2 LMNB2 LONRF1 LSM4 LSS MAD2L2 MCM10 MIPEP MPHOSPH6 MRPL2 MRPL28 MRPL4 MRPL42 MRPS12 MRPS26 MRPS28 MSH2 MTA3 MTERF3 MTFP1 MYBL2 NASP NCAPH NDUFA2 NDUFA7 NELL2 NFIL3 NHERF1 NIF3L1 NOC2L NR2F6 NSUN7 NT5DC1 NTHL1 NTPCR NUDCD2 NUDT10 NUDT15 NUP155 NUP188 NUP62 OGFR OXLD1 PAAF1 PACSIN3 PAICS PCDHB5 PDCD2L PDHA1 PDHX PEPD PFAS PGAM5 PHGDH PIF1 PIK3R4 PIM1 PKMYT1 PLA2G3 PLBD1 PLEKHB2 PLEKHJ1 PLSCR1 PLTP PNKP PNP PNPLA3 POLR3K POP5 POP7 POR PPAT PPM1J PPOX PPP1R35 PPP6R1 PRKAR2B PRKCSH PRMT3 PROM1 PROSER1 PRR11 PRR13 PSMG4 PUS7 PXN PYGL RAB3B RACGAP1 RAD51 RALB RANGAP1 RASL11B RASSF4 RBM46 RBM47 RCC2 RECQL4 RFC2 RFC4 RFC5 RIPK4 RNF126 RUMY1 SCO1 SCRN1 SEZ6L2 SHPK SLC16A1 SLC25A23 SLC25A39 SLC26A6 SLC35F2 SLC38A1 SLC39A1 SLC3A2 SLC5A6 SMIM19 SMPD4 SNAPC5 SNN SNRPA SNRPF SORD SQLE ST14 STARD7 STXBP2 SUGP2 SYT1 TARS2 TBCE TCF3 TCN2 TDP1 TDRKH TEAD4 TGIF1 TGIF2 TIMM44 TMC6 TMEM123 TMEM128 TMEM161A TMEM177 TNIP2 TOM1L1 TOP1MT TP53 TPD52 TRAF2 TRIM28 TRIP10 TRMT1 TRPT1 TSPAN13 TTC19 TTF2 TTLL12 TUNAR TUT1 UBAC1 UBE2D1 UBE2S UBE2T UCHL1 UPP1 USP10 USP28 VAT1 VPS33A WBP11 WDHD1 WDR6 WDR74 XPC XPO5 ZIC5 ZIK1 ZNF134 ZNF256 ZNF426 ZNF444 ZNF496 ZNF57 ZNF581 ZNF589 ZNF675 ZNF721 ZNF775 ZNF880 ZNF92 ZNF93 ZSCAN2
Column: mmc2.xlsx-Cluster_3-Unnamed_1
Caption: Multimedia component 2

Genes (170): ACOT9 ACTC1 ACTG2 AFF3 ANKRD1 ANXA1 APLNR APOO ARAF ARMCX3 ATP1A2 ATP6AP1 ATP6AP2 ATP6V1B1 B3GALNT1 BEX3 BEX4 BOC BTG2 CAPN2 CCN2 CD248 CDH11 COL2A1 COLEC12 COX7B CPXM1 CSAG1 CSRP1 CYP1B1 DDX3Y DKC1 EBP EDN1 EIF1AY EIF2S3 EMD FAM50A FBN2 FLNA FLNC FLRT2 FMOD FOXC1 FOXC2 FOXD1 FOXD2 FTSJ1 FZD2 GAS1 GDI1 GLA GLIPR2 GPC3 GPC4 GREB1L GYPC HAPLN3 HAUS7 HMGB3 HOXA1 HOXB2 HS6ST2 HSD17B10 HTATSF1 IGBP1 IGFBP3 IGFBP5 IL32 IP6K3 ITIH5 KCNJ8 KIF4A LAGE3 LANCL2 LAS1L LDOC1 LEF1 LHFPL6 LOXL1 LOXL2 LOXL4 LRIG3 MACROH2A2 MAGEA12 MAGEA3 MAGEA6 MAGED1 MAGED2 MAGEH1 MAGT1 MAP1LC3C MEOX1 MORF4L2 MSN NBDY NDUFA1 NDUFB11 NKX3-2 NONO NPPB NRP1 NSDHL NUDT11 ODC1 P3H2 PAX9 PBDC1 PDGFRA PDGFRB PDLIM7 PGF PGRMC1 PHC2 PJA1 PKDCC PLS3 PLXNA2 PPP1R14C PQBP1 PRICKLE1 PROS1 PRSS23 PRTG PSMD10 RBM10 RBM3 RBMX RFTN2 RHOD RPL10 RPL39 RPS4X RPS4Y1 RTL8A RTL8C SCML2 SERPINE1 SH3BGRL SIX1 SLC38A3 SMARCA1 SMC1A SMYD2 SPX SSR4 STK26 SULF1 SULT1C4 TAF9B TAGLN TCEAL8 TCEAL9 TIMM17B TMEM231 TMEM88 TMSB15A TNNT2 TRO TSPAN18 TSPAN6 TSR2 TWIST1 TXNIP UBA1 UBQLN2 USP11 VBP1 ZEB1 ZNF711
Column: mmc2.xlsx-Cluster_4-Unnamed_0
Caption: Multimedia component 2

Genes (154): ACOT9 ACTC1 ACTG2 AFF3 ANKRD1 ANXA1 APLNR APOO ARAF ARMCX3 ATP1A2 ATP6AP1 ATP6AP2 ATP6V1B1 B3GALNT1 BEX4 BOC CALB2 CAPN2 CDH11 COL2A1 COLEC12 COX7B CPXM1 CSAG1 CSRP1 CYP1B1 DKC1 EBP EDN1 EIF1AY EIF2S3 EMD FAM50A FBN2 FLNA FLNC FLRT2 FMOD FOXC1 FOXC2 FOXD1 FOXD2 FTSJ1 FZD2 GAS1 GDI1 GLA GLIPR2 GPC3 GPC4 GREB1L GYPC HAUS7 HMGB3 HOXA1 HOXB2 HS6ST2 HSD17B10 HTATSF1 ID3 IGBP1 IGFBP3 IGFBP5 IL32 IP6K3 ITIH5 KCNJ8 KIF4A LAGE3 LANCL2 LAS1L LDOC1 LEF1 LOXL1 LOXL2 LOXL4 LRIG3 MAGEA12 MAGEA3 MAGEA6 MAGED1 MAGED2 MAGEH1 MAGT1 MAP1LC3C MEOX1 MORF4L2 MSN NDUFA1 NDUFB11 NKX3-2 NONO NRP1 NSDHL NUDT11 ODC1 P3H2 PAX9 PDGFRA PDGFRB PDLIM7 PGF PGRMC1 PHC2 PJA1 PKDCC PLS3 PLXNA2 PPP1R14C PQBP1 PRICKLE1 PROS1 PRSS23 PRTG PSMD10 RBM10 RBM3 RBMX RFTN2 RHOD RPL10 RPL39 RPS4X RPS4Y1 SCML2 SH3BGRL SLC38A3 SMARCA1 SMC1A SMYD2 SPX SSR4 STK26 SULF1 SULT1C4 TAF9B TAGLN TCEAL8 TIMM17B TMEM231 TMEM88 TMSB15A TRO TSPAN18 TSPAN6 TSR2 TWIST1 TXNIP UBA1 USP11 VBP1 ZEB1 ZNF711
Column: mmc2.xlsx-Cluster_4-Unnamed_1
Caption: Multimedia component 2

Genes (212): A2M ABHD17C ACAN ACAT1 ACBD4 AIFM1 ALDH6A1 ALDOB AOC2 ARHGAP5 ASPN ATP1B1 ATP2A2 ATP5MC3 BEND5 BLOC1S1 C1QTNF3 CALB1 CAMK1 CAPN6 CCN4 CDC42 CHAD CHPT1 CHUK CITED2 CLCN3 COL10A1 COL12A1 COL16A1 COL1A1 COL1A2 COL3A1 COMP COPZ2 CPE CPEB2 CPQ CRYAB CTSK CUL3 CYP4B1 DAZAP2 DCN DCUN1D3 DGAT2 DKK1 DMP1 DNAJA1 DNAJA4 DNAJB1 DPT DUSP1 DYNLL2 EGFL6 EGR1 EIF1 EIF4G2 EIF5 EIF5AL1 EMP1 ESRRG FAM120A FAP FBLN5 FBXO8 FBXW2 FGGY FHL1 FIBIN FOS GATM GCLM GJB1 GK GK3 GPHN GRIA3 GRINA GXYLT2 H2AC16 H2AC25 H2BC13 H2BC15 H2BC17 H3-5 H4C9 HGD HOXA5 HOXA7 HOXB7 HOXC10 HOXC6 HOXD10 HOXD8 HPRT1 HTRA1 IBSP ID2 IFITM5 IGFBP7 IGIP IMMP1L INSC KLF9 LGALS1 LOX LRRC17 LUM MACROD2 MAF MAFB MAP1LC3A MAT2A MBNL1 MBNL2 MEF2C MFSD1 MGP MMP13 MPP1 NDEL1 NDFIP1 NFIB NFIX NPNT NR2F2 NUFIP2 NUPR1 OGDH OGN OLFML2B OMD OST4 OSTN PANK1 PANX3 PAQR9 PAX8 PCBP1 PDCD10 PDZRN4 PHOSPHO1 PHYHIPL PICALM POSTN POTEI PPARGC1A PPP3R1 PRELP PRRX1 PRSS35 PTH1R PURA RAB14 RAB1A RAMP1 RANBP9 RAP1A RBP4 RGCC RGL1 RHBDL2 RNF103 RNF11 RNF128 RRAGC S100A4 SERF2 SFRP4 SGMS1 SLC12A1 SLC22A4 SLC25A5 SLC34A1 SLC40A1 SLC4A4 SLCO3A1 SLPI SMARCA2 SNX12 SOST SP7 SPARC SPP1 STARD10 STRN3 SYVN1 TAF10 TBC1D19 TBX2 THBS2 TIMP3 TMEM119 TMEM174 TMEM238 TMEM63B TNN TOB1 TRPS1 TUBA4A UBE2B UBE2D3 UBE2M USP2 WFDC1 WWP1 YBX1 YIPF4 YPEL3 ZBTB20 ZNF706
Column: mmc2.xlsx-Cluster_5-Unnamed_0
Caption: Multimedia component 2

Genes (204): A2M ABHD17C ACAN ACAT1 ACBD4 AIFM1 ALDH6A1 ALDOB AOC2 ARHGAP5 ASPN ATP1B1 ATP2A2 BEND5 BLOC1S1 C1QTNF3 CAMK1 CAPN6 CDC42 CHAD CHPT1 CHUK CITED2 CLCN3 COL10A1 COL12A1 COL16A1 COL1A2 COL3A1 COMP COPZ2 CPE CPEB2 CRYAB CTSK CUL3 CYP4B1 DAZAP2 DCN DCUN1D3 DGAT2 DKK1 DMP1 DNAJA1 DNAJA4 DNAJB1 DPT DUSP1 DYNLL2 EGFL6 EGR1 EIF1 EIF4G2 EIF5 EIF5A EIF5AL1 EMP1 ESRRG FAM120A FAP FBLN5 FBXO8 FBXW2 FGGY FHL1 FIBIN FOS GATM GCLM GJB1 GK GK3 GLUD2 GPHN GRIA3 GRINA GXYLT2 HGD HNF1B HOXA5 HOXA7 HOXB7 HOXC10 HOXC6 HOXD10 HOXD8 HSPA1A HTRA1 IBSP ID2 IFITM5 IGFBP7 IGIP IMMP1L INSC KLF9 LGALS1 LOX LRRC17 LUM MACROD2 MAF MAFB MAP1LC3A MAT2A MBNL1 MBNL2 MEF2C MFSD1 MGP MMP13 MPP1 NDEL1 NDFIP1 NFIB NFIX NPNT NR2F2 NUFIP2 NUPR1 OGDH OGN OLFML2B OMD OST4 OSTN PANK1 PANX3 PAQR9 PAX8 PCBP1 PDCD10 PDZRN4 PHOSPHO1 PHYHIPL PICALM POSTN POTEI PPARGC1A PPP3R1 PRELP PRRX1 PRSS35 PTEN PTH1R PTPRD PURA RAB14 RAB1A RAMP1 RANBP9 RAP1A RBP4 RGCC RGL1 RHBDL2 RNF103 RNF11 RNF128 S100A4 SERF2 SERPINF1 SFRP4 SGMS1 SLC12A1 SLC22A4 SLC25A5 SLC34A1 SLC40A1 SLC4A4 SLCO3A1 SLPI SMARCA2 SNX12 SOST SP7 SPARC SPP1 STARD10 STRN3 SYVN1 TAF10 TBC1D19 TBX2 TCEA3 THBS2 TIMP3 TMEM119 TMEM238 TNN TOB1 TRPS1 TUBA4A UBE2B UBE2D3 UBE2M USP2 WFDC1 WWP1 YBX1 YIPF4 YPEL3 ZBTB20 ZNF706
Column: mmc2.xlsx-Cluster_5-Unnamed_1
Caption: Multimedia component 2

Genes (656): ABCB7 ABCD3 ACAD8 ACKR3 ACSL4 ACSS2 ACTA2 ACTR3 ACVR2A ADAMTS18 ADIRF ADK AFG1L AGTR2 AHCYL1 AHSA1 AKIRIN2 ALDH1L1 ALPL AMD1 AMMECR1L ANAPC5 ANGPT1 ANGPTL1 ANGPTL2 ANGPTL7 ANKIB1 ANKRD17 AP1G1 AP3S1 APCDD1 APH1A APPBP2 AQP1 ARF6 ARFIP2 ARIH1 ARL8A ARL8B ARPC2 ARRDC3 ASPA ASS1 ATF2 ATG3 ATG4A ATG5 ATOSB ATP5F1B ATP6V1H AUP1 BAMBI BCAP31 BCL2L1 BECN1 BGLAP BGN BHLHE40 BHMT BICC1 BMP1 BMP4 BNC2 BRAF BRCC3 BTG1 C15orf61 C1QL3 C1QTNF2 C1QTNF6 C6orf62 C7 CAB39 CADM1 CALM2 CARNMT1 CASK CCDC3 CCDC47 CCDC80 CCN1 CCNL1 CDK16 CDK8 CDKN2C CENPB CEPT1 CERCAM CETN2 CFH CFL2 CGREF1 CHD3 CHIC2 CKMT1A CLCN5 CLEC11A CLK3 CLK4 CLPTM1 CLPX CLYBL CMIP CMPK1 CNBP CNOT2 CNOT4 CNOT6L CNRIP1 COL11A1 COL14A1 COL5A1 COL5A2 COL6A3 COL8A1 COL8A2 COL9A2 COPS2 COPS6 COQ9 CPEB3 CPEB4 CPXM2 CREB3L1 CRIP1 CRK CSAD CSDE1 CSNK1A1L CSNK1G3 CSNK2A2 CSNK2A3 CST3 CTHRC1 CTSA CUL4B CXCL14 CXXC5 DAB2 DAPK2 DCAF8 DCUN1D1 DCUN1D5 DDAH1 DDIT3 DDR2 DDX3X DDX5 DDX50 DENND1A DHX15 DIPK1A DIPK1C DKK3 DLK1 DLX3 DLX5 DNAJB4 DNAJC1 DPP4 DUSP7 DYNLL1 DYRK1A EBF1 EDEM2 EED EFEMP2 EGLN1 EGR2 EGR3 EHD1 EIF3J EIF4A2 ELL2 ELN ELOVL7 EMC4 EMC7 EMILIN1 EMP3 ENPP2 ENTPD3 ENY2 EPB41L1 EPC2 EPDR1 ERI3 ERRFI1 ESRRA ETF1 ETV1 EVI5 EXOC6 EXT1 FAF1 FAM13B FAM76A FAR1 FBXL14 FBXO11 FGF9 FGFBP2 FILIP1L FKBP11 FKBP7 FMR1 FNDC1 FRK FTH1 FXR1 FZD1 GABARAP GABARAPL1 GABARAPL2 GABRB3 GALNT1 GALNT18 GALNT3 GALNT5 GAS2 GLT8D2 GNAS GNB2 GPD1 GPM6A GPNMB GPR137B GPX3 GPX7 GSN GSTM3 H2AC17 H2AC6 H2BC18 HAPSTR1 HCFC2 HERC4 HERPUD1 HES1 HIPK3 HLF HM13 HNRNPA2B1 HNRNPA3 HNRNPK HOMER2 HOXA10 HOXA9 HOXC8 HOXC9 HOXD9 HPCAL1 HSPA6 HSPA8 HSPE1 HSPH1 HUWE1 ID1 IDH3G IER5L IGF1 IL11RA ING4 INPP1 INTS6 IPO13 IQSEC2 IRF2BPL IRX3 IRX5 ITCH ITGA10 ITGA11 ITM2A ITPR1 IVNS1ABP JAGN1 JUN JUNB KAZALD1 KCMF1 KCTD12 KDELR3 KDM6A KERA KHDC4 KIFAP3 KLF10 KLF2 KMT2E KPNA4 KRCC1 LAMA4 LAMP2 LCOR LGALS3 LIN7B LMNA LMO4 LPL LRRC15 LSM12 MACO1 MACROH2A1 MAP2K4 MAPRE3 MARK2 MATN4 MBD5 MCTS2 MDH1 ME3 MECOM MED13 MED14 MED21 MED31 MEIS1 MEIS2 MEMO1 MEOX2 MEPE METAP1D MEX3C MFAP5 MIA2 MINDY3 MIX23 MKLN1 MKRN1 MLLT10 MMP2 MMP9 MMUT MOSPD1 MPPED2 MSANTD2 MSI2 MSL2 MSRB3 MTA2 MTSS1 MXRA5 MXRA8 MYL6 NAA10 NABP1 NCOA2 NCOR1 NDUFAB1 NFIA NIPBL NNMT NPR2 NPTN NR3C1 NR4A1 NR4A2 NSFL1C NUCB2 OAZ2 OGT OLFM1 OLFML1 OSBPL9 P4HA2 P4HA3 PABIR1 PAFAH1B1 PAIP2 PAPOLA PC PCBP2 PCBP3 PCDH17 PCDH7 PCK1 PCMTD1 PCOLCE PDE1A PDGFRL PDK2 PDZD11 PEA15 PFN2 PGK1 PHEX PHF12 PHF20L1 PIAS2 PID1 PIM3 PIN4 PKP4 PLA2G4A PLAC9 PLEKHA6 PLP2 PLPP1 PMEPA1 PMP22 POLDIP2 PORCN POTEF PPARG PPFIBP2 PPIC PPM1A PPP1CB PPP1R16B PPP2CA PPP2R2B PPP2R5A PPP2R5B PPP2R5E PPP3CA PPP3CB PPP4R3A PPP4R3B PPP6C PRELID1 PRKAA2 PRODH2 PRP4K PRPF19 PRPF39 PRPS1 PSMA5 PSMB7 PSMC1 PSMD11 PSMD14 PTGDS PTN PURB QKI QRICH1 RAB11A RAB18 RAB21 RAB2A RALGAPA1 RAP1B RAP2C RARB RASA1 RBBP7 RBM4B RCN3 RDH10 RDX RERG RETREG1 RETREG2 REXO2 RGS3 RHOA RHOB RIOK3 RNF13 RNF130 RNF139 RNF44 RNFT1 RORA RORC RPRD1B RPS6KB1 RUNX2 S100A13 S100A16 S100A6 S1PR1 SACM1L SAR1B SAT1 SCAMP5 SCRG1 SEC11C SEC22A SEC22B SEC62 SELENOP SERTAD1 SFRP1 SGCD SGK1 SGMS2 SHOC2 SIDT2 SIL1 SKAP2 SKP1 SLC13A5 SLC16A2 SLC22A17 SLC25A28 SLC35D1 SLC35E3 SLC36A2 SLC6A6 SLC6A8 SLC7A8 SLC8A3 SLIT3 SLMAP SLTM SMAD4 SMAD7 SMAP1 SMARCD3 SMG7 SMOC2 SMPD3 SMPDL3A SMTN SNAI2 SNAP25 SNX13 SNX18 SOSTDC1 SOX6 SP3 SP5 SPAG9 SPARCL1 SPOP SPRYD3 SRF SRPRA SRPX SRPX2 SRR SRSF1 SRSF2 SRSF5 SSBP2 ST3GAL3 ST7L STAG1 STAG2 STC1 STING1 STK38 SUCLG2 SYNCRIP SYS1 SYTL2 SZRD1 TANC2 TAOK3 TAX1BP1 TBC1D10A TEK TENT4B TENT5A TGFB3 TGFBI THBS3 THOC2 THRA TIMM8A TIMP1 TIMP2 TINAG TIPARP TLN2 TM4SF1 TM9SF3 TMEM117 TMEM178A TMEM204 TMEM243 TMEM263 TMEM39B TMEM60 TMEM9B TNC TNFRSF19 TOMM70 TRIM8 TRIP12 TRNAU1AP TRPM7 TSC22D2 TSC22D3 TSPAN7 TTC3 TXNL1 U2SURP UBAP2L UBB UBE2A UBE2D2 UBE2E1 UBE2E3 UBE2K UBE2L3 UBE2N UBE2Q1 UBE2Q2 UBE2R2 UBE2W UBE3A UQCC5 USP9X UXT VAMP2 VAMP7 VAPA VCPIP1 VDAC3 VEGFA VEGFB VEZF1 VIM VIT VLDLR VPS29 VPS35 VPS54 WAC WASL WDR20 WDR26 WDR45 WIF1 WLS WNK4 WNT5B YAF2 YPEL5 YTHDF2 YTHDF3 YWHAZ ZBTB18 ZDHHC3 ZDHHC5 ZDHHC6 ZDHHC9 ZEB2 ZFAND2A ZFAND3 ZFAND5 ZFP36 ZFP36L1 ZFTRAF1 ZHX1 ZMAT5 ZMYND11 ZNF148 ZNF207 ZNF326 ZNF503 ZNF800 ZRANB1
Column: mmc2.xlsx-Cluster_6-Unnamed_0
Caption: Multimedia component 2

Genes (623): ABCB7 ABCD3 ACAD8 ACKR3 ACSL4 ACSS2 ACTA2 ACTN4 ACTR3 ACVR2A ADAMTS18 ADAMTS2 ADIPOR2 ADIRF ADK AGTR2 AHCYL1 AHSA1 AKIRIN2 ALDH1L1 ALPL AMD1 AMMECR1L ANAPC5 ANGPT1 ANGPTL1 ANGPTL2 ANGPTL7 ANKIB1 ANKRD17 AP1G1 AP3S1 APCDD1 APH1A APPBP2 ARFIP2 ARIH1 ARL8A ARL8B ARPC2 ARRDC3 ASPA ASS1 ATF2 ATG3 ATG4A ATG5 ATOSB AUP1 BAMBI BCAP31 BCL2L1 BECN1 BGLAP BGN BHLHE40 BHMT BICC1 BMP1 BMP4 BNC2 BRAF BRCC3 BTG1 C15orf61 C1GALT1C1 C1QL3 C1QTNF2 C1QTNF6 C7 CAB39 CADM1 CALM2 CARNMT1 CCDC3 CCDC47 CCDC80 CCNL1 CDK16 CDK8 CDKN2C CENPB CEPT1 CERCAM CETN2 CFH CGREF1 CHD3 CHIC2 CKMT1A CLCN5 CLEC11A CLK3 CLK4 CLPTM1 CLPX CLYBL CMIP CMPK1 CNBP CNOT2 CNOT4 CNOT6L CNRIP1 COL11A1 COL14A1 COL5A1 COL5A2 COL6A3 COL8A1 COL8A2 COL9A2 COPS2 COPS6 COQ9 CPEB1 CPEB3 CPEB4 CPXM2 CREB3L1 CRIP1 CRK CSAD CSDE1 CSNK1A1L CSNK1G3 CSNK2A2 CSNK2A3 CST3 CTHRC1 CTSA CUL4B CXCL14 DAB2 DAPK2 DCAF8 DCUN1D1 DCUN1D5 DDAH1 DDIT3 DDR2 DDX5 DDX50 DENND1A DHX15 DKK3 DLK1 DLX3 DLX5 DNAJB4 DNAJC1 DPP4 DUSP7 DYNLL1 DYRK1A EBF1 EDEM2 EED EFEMP2 EGLN1 EGR2 EGR3 EHD1 EIF3J EIF4A2 ELL2 ELN EMC4 EMC7 EMILIN1 EMP3 ENPP2 ENTPD3 ENY2 EPB41L1 EPC2 EPDR1 ERI3 ERRFI1 ESRRA ETF1 ETV1 EVI5 EXOC6 EXT1 FAF1 FAM13B FAM76A FAR1 FBXL14 FBXO11 FGF9 FGFBP2 FILIP1L FKBP11 FKBP7 FMR1 FNDC1 FRK FTH1 FXR1 FZD1 GABARAP GABARAPL2 GABRB3 GALNT1 GALNT18 GALNT3 GALNT5 GAS2 GGNBP2 GLT8D2 GNAS GNB2 GPD1 GPM6A GPNMB GPR137B GPX3 GPX7 GSN GSTM3 HAPSTR1 HCFC2 HERC4 HERPUD1 HES1 HIPK3 HLF HM13 HNRNPA2B1 HNRNPA3 HNRNPH1 HNRNPK HOMER2 HOXA10 HOXA9 HOXC8 HOXC9 HOXD9 HPCAL1 HSPA1B HSPA6 HSPA8 HSPE1 HSPH1 HUWE1 ID1 IDH3G IER5L IGF1 IL11RA ING4 INPP1 INTS6 IPO13 IQSEC2 IRF2BPL IRX3 IRX5 ISLR ITCH ITGA10 ITGA11 ITM2A ITPR1 IVNS1ABP JAGN1 JUN JUNB KAZALD1 KCMF1 KCTD12 KDELR3 KDM6A KERA KIFAP3 KLF10 KLF2 KMT2E KPNA4 KRCC1 LAMA4 LAMP2 LCOR LGALS3 LIN7B LMNA LMO4 LPL LRRC15 LSM12 LSP1 LTC4S MAP2K4 MAPRE3 MATN4 MBD5 MCTS1 MCTS2 MDH1 ME3 MECOM MED13 MED14 MED21 MED31 MEIS1 MEIS2 MEMO1 MEOX2 MEPE METAP1D MEX3C MFAP5 MKLN1 MKRN1 MMP2 MMP9 MPPED2 MSANTD2 MSI2 MSL2 MSRB3 MTA2 MTSS1 MXRA5 MXRA8 MYL6 NAA10 NABP1 NCOA2 NCOR1 NDUFAB1 NDUFS1 NFIA NIPBL NNMT NPTN NR3C1 NR4A1 NR4A2 NSFL1C NUCB2 OAZ2 OGT OLFM1 OLFML1 OSBPL9 P4HA2 P4HA3 PAFAH1B1 PAIP2 PAPOLA PC PCBP2 PCBP3 PCDH17 PCDH7 PCK1 PCMTD1 PCOLCE PDE1A PDGFRL PDK2 PDZD11 PEA15 PFN2 PGK1 PHEX PHF12 PIAS2 PID1 PIM3 PIN4 PKP4 PLA2G4A PLAC9 PLEKHA6 PLP2 PMEPA1 PMP22 POLDIP2 PORCN POTEF PPARG PPFIBP2 PPIC PPM1A PPP1CB PPP1R16B PPP2CA PPP2R2B PPP2R5A PPP2R5B PPP2R5E PPP3CA PPP3CB PPP4R3A PPP4R3B PPP6C PRELID1 PRKACA PRODH2 PRP4K PRPF39 PRPS1 PSMA5 PSMB7 PSMC1 PSMD11 PSMD14 PTGDS PTN PURB QKI QRICH1 RAB11A RAB18 RAB21 RAB2A RALGAPA1 RAP1B RAP2C RARB RASA1 RBBP7 RCN3 RDX RERG REXO2 RGS3 RHOA RHOB RIOK3 RNF13 RNF130 RNF139 RNF44 RNFT1 RORA RORC RPRD1B RPS6KB1 RUNX2 S100A13 S100A16 S100A6 S1PR1 SACM1L SAR1B SAT1 SCAMP5 SCRG1 SEC11C SEC22A SEC22B SEC62 SERTAD1 SERTAD4 SFRP1 SGK1 SGMS2 SHOC2 SIDT2 SIL1 SKAP2 SKP1 SLC13A5 SLC22A17 SLC25A28 SLC35D1 SLC35E3 SLC36A2 SLC5A11 SLC6A6 SLC6A8 SLC7A8 SLC8A3 SLIT3 SLMAP SLTM SMAD4 SMAD7 SMAP1 SMARCD3 SMG7 SMOC2 SMPD3 SMPDL3A SNAI2 SNAP25 SNX13 SNX18 SOSTDC1 SP3 SPAG9 SPARCL1 SPOP SPRYD3 SRF SRPX SRPX2 SRR SRSF1 SRSF2 SSBP2 ST3GAL3 ST7L STAG1 STAG2 STC1 STK38 SUCLG2 SYNCRIP SYS1 SYTL2 SZRD1 TANC2 TAOK3 TAX1BP1 TBC1D10A TEK TGFB3 TGFBI THBS3 THOC2 THRA TIMM8A TIMP1 TIMP2 TINAG TIPARP TLN2 TM4SF1 TM9SF1 TM9SF3 TMEM117 TMEM178A TMEM204 TMEM243 TMEM263 TMEM39B TMEM60 TMEM9B TNC TNFRSF19 TRIM8 TRIP12 TRNAU1AP TRPM7 TSC22D2 TSC22D3 TSPAN7 TTC3 TXNL1 U2SURP UBAP2L UBB UBE2A UBE2D2 UBE2E1 UBE2E3 UBE2K UBE2L3 UBE2N UBE2Q1 UBE2Q2 UBE2R2 UBE2W UBE3A UQCC5 USP9X UXT VAMP2 VAMP7 VAPA VCPIP1 VDAC3 VEGFA VEGFB VEZF1 VIM VIT VLDLR VPS11 VPS29 VPS35 VPS54 WAC WASL WDR20 WDR26 WDR45 WIF1 WLS WNK4 WNT5B YAF2 YPEL5 YTHDF2 YTHDF3 YWHAZ ZBTB18 ZDHHC3 ZDHHC5 ZDHHC6 ZDHHC9 ZEB2 ZFAND2A ZFAND3 ZFAND5 ZFP36 ZFP36L1 ZFTRAF1 ZHX1 ZMAT5 ZMYND11 ZNF148 ZNF207 ZNF326 ZNF503 ZRANB1
Column: mmc2.xlsx-Cluster_6-Unnamed_1
Caption: Multimedia component 2

Paper: PMC10582276 (part 1 of 3)
